Paper: PMC7482004
Gene lists read by software from the paper's tables and supplementary files (Rummagene). Names were converted to human gene symbols, whatever the organism studied; row order is not kept.

Column: BMRI2020-4264291.nxml--Symbol
Caption: EIF5AL1 (eukaryotic translation initiation factor 5A like 1), and G6PC3 (glucose-6-phosphatase catalytic subunit 3)) (**Table 2**)  The optimal prognostic signatureHRGINS2NLGN2EBNA1BP2DLG5-AS1MAGI2-AS3RHPN1-AS1MELKEIF5AL1G6PC3
Genes (7): EBNA1BP2, GINS2, NLGN2, G6PC3, HR, MELK, EIF5AL1
